Paper: PMC4582983
Gene lists read by software from the paper's tables and supplementary files (Rummagene). Names were converted to human gene symbols, whatever the organism studied; row order is not kept.

Column: cas0106-1143-sd2.docx-0-Table_S1_Gene_category_and_name_of_differentially_expressed_genes_regulated_by_miR-214_in_Lx-2_cells_2
Caption: Table S1. Gene category and name of differentially expressed genes regulated by miR-214 in Lx-2 cells
Genes (33): ABLIM3, ACTA2, AKT3, CDH2, CHRNA10, COL1A2, COL3A1, COL4A2, EDN1, EGFR, EIF3D, EIF4G1, GRIN2A, GTF2A2, GTF2B, ITGB7, JAM2, MAGI1, MAPK8, MYLK, NRG1, NRXN3, PDGFRB, POLR2A, PRKCA, PRKCZ, PTK2, RPL17, RPS24, SMAD3, SPTAN1, TAF4B, TGFB2
